Gene lists read by software from the paper's tables and supplementary files (Rummagene). Names were converted to human gene symbols, whatever the organism studied; row order is not kept.

Genes (6): IL2, IL17A, TNF, IL10, IL6, IL4
Column: DataSheet_1.docx-0-Cytokine
Caption: in Corte de Pedra and no asymptomatic individual was recruited at the UHB ( **Supplementary Material- Figure S1**)  Click here for additional data file

Paper: PMC9395741
